Paper: PMC10879930 (part 1 of 2)
Source: Rummagene, which extracts columns of genes from supplementary tables. Genes are given as human symbols even where the study used another organism, and not in the table's order.

Column: fendo-15-1341366.nxml-Table_3-Official_Symbol
Genes (7): RAB5IF, PDK3, LACTB, FTH1, BID, SOD2, SQOR

Column: Table_1.xlsx-Sheet1-Symbol
Genes (1134): RMND1, MT-ND1, MRPL57, PINK1, ATP5F1B, GHITM, ME3, ECHS1, MTCH2, FASN, MCCD1, MRPS11, ABHD10, RARS2, AARS2, SLC25A1, ARMCX1, MRPL47, HSPA9, SIRT4, MTFMT, LARS2, BOLA3, ATP5MC3, ECH1, CPOX, SDHAF2, DNM1L, PTRH1, MRPS14, NADK2, BCO2, BCL2L1, PCK2, SLC30A9, ACSF2, MYO19, AURKAIP1, LAP3, ACAD9, COX8A, NDUFA8, PDHB, FHIT, MTFR2, HIGD1A, CMC2, PTGR3, GARS1, COA6, HIGD2A, ACOT11, NLN, TOMM20, FIS1, SLC25A13, PHYH, ATP5F1C, ACAT1, NUDT6, TDRKH, KMO, GLRX5, CYB5R3, IDH3A, MIX23, NDUFAB1, MRPL17, MRPL38, GLYAT, MPC1L, MRPL22, OXSM, XPNPEP3, BAX, MRPL30, SLC25A43, MRPL43, COX10, ACAD11, PDF, IDE, MRPL23, CRAT, LDHAL6B, CASP3, HAGH, PISD, CPT1A, PRELID2, TSPO, FMC1, GFER, PHB2, TMEM65, MRPL4, RDH13, GCDH, LRPPRC, MAVS, TIMM8B, FASTKD1, AMACR, ATAD3B, SLC25A29, MTIF3, MTFR1L, DHRS2, MRRF, GRSF1, COX14, CBR3, MCEE, NDUFB1, RSAD1, PDE12, NME3, UCP3, TARS2, MCUR1, TRMT10C, RPIA, STARD7, ATP5MJ, DMAC2L, ACAD8, AHCYL1, ATP5IF1, PCBD2, SCP2, OCIAD2, AIFM3, CSKMT, SFXN4, MTRF1L, MMUT, ALDH5A1, ACAD10, TSTD3P, TIMM23, ACACB, NT5DC2, IMMT, NUDT19, ACSM2B, MCL1, MT-ND3, ALAS2, MRPL54, HSPD1, ATP5MK, MT-ND5, THEM4, OSGEPL1, MRPL14, ALAS1, ASPNAT, NDUFB9, TMEM11, SYNJ2BP, SPHKAP, DNAJC19, RIDA, MRPL9, ARMCX3, PNPLA8, COX6B2, GCAT, LDHD, APOOL, STAR, TIMM22, PXMP4, ATP5F1E, ANGEL2, ATP5PF, BDH1, MIPEP, NUDT9, SFXN3, LYRM7, MRPL52, FARS2, LETMD1, TSTD1, COX7A2, CHPT1, IMMP2L, MTFP1, NDUFAF1, SDR39U1, PDK3, FDPS, ACSS3, QRSL1, DCAKD, MRPS24, ETHE1, ABCB7, TTC19, ATP5MG, GCSH, VDAC2, MRPS10, ATP5MC2, MAOA, SQOR, PET100, LIPT2, COX18, SLC25A30, PAM16, MRPS18C, DBT, MRPS16, APOO, FAHD1, LACTB, SLC25A39, C2orf69, SARS2, CLPP, ACP6, POLQ, TRUB2, SLC25A31, NDUFB6, ELAC2, SDHAF3, NAXE, PRXL2A, SLC25A32, PNPO, ALDH2, MMADHC, NDUFB7, BLOC1S1, MIMS1, ATAD3A, ADCK2, SSBP1, MCCC2, SLC25A34, PGS1, MRM1, TXNRD2, ETFA, GLUD1, TOMM40L, UQCRC2, PITRM1, MT-CO3, MTX3, VWA8, AKAP10, SFXN5, HTATIP2, HIBADH, RMDN3, MT-ND4, SLC25A3, NARS2, PC, C8orf82, RPUSD3, MMAB, NDUFAF7, CHCHD7, MRPL32, TOP3A, RPUSD4, PTRH2, ISCA2, UCP1, CRY1, MICOS10, TRIT1, MRPL19, MRPL53, CPT1B, ABCB10, DARS2, HDHD3, FAM185A, LIPT1, MIEF1, PDK4, UQCRB, TIMM17A, SLC25A48, GLRX2, MRPS21, NMNAT3, ME2, SPIRE1, MRPS34, COQ10A, COXFA4, FAHD2A, SLC25A37, SLC25A38, LETM1, PDP1, AGPAT4, COA5, C5orf63, MRPL2, PDHA1, COX16, MRPL49, SOD2, MRPL33, GATC, PARL, RAB24, SLC25A15, WARS2, MRPL36, AGPAT5, COQ3, NME6, CAT, MCU, SURF1, SIRT5, NAXD, GPX4, SPATA19, CISD1, MPV17L2, TMEM177, RDH14, HTRA2, SLC25A20, MRPS18B, TRMT61B, CYCS, ALKBH7, HSCB, ATP5F1A, MTX1, UCP2, SLC25A27, SELENOO, SLC8B1, HAO2, COA3, TRNT1, METTL5, GRPEL2, NDUFAF4, MRPL16, MRPS23, SLC25A18, PDHX, SLC25A44, SLC25A5, DHODH, CYB5B, SDHB, MRPS26, SCO2, CHCHD5, COX8C, NDUFC2, MAOB, L2HGDH, HINT2, RMDN1, ALDH1L1, MGME1, DNAJC15, DHRS7B, FKBP10, NDUFA3, SPHK2, FUNDC2, FBXL4, MGST1, GUF1, GPAT2, TRMT1, NIF3L1, ATP5MF, DLAT, MRPS28, ABCA9, ETFDH, CMC1, TK2, PDSS1, TOMM20L, SLC25A47, ACADS, MPV17, MRPL37, CKMT2, GOLPH3, CYP27A1, CHCHD1, BCL2, MGARP, MCUB, YME1L1, SDSL, AIFM1, TRMT5, MTX2, MRPL40, MIEF2, TIMM8A, SIRT3, HSD17B4, MRPS18A, TIMM10, SMIM8, MACROD1, MIGA1, NDUFA12, NOA1, PDP2, NAGS, CMC4, NDUFV1, OTC, NSUN2, SERAC1, PAICS, PICK1, ACSM4, BCL2L13, MRPL15, CYP11A1, MICOS13, AGXT, ALDH7A1, MICU2, PUSL1, AK2, MMAA, ARMCX2, MRPL27, PCCA, COA8, MRM3, TIMM50, TFB1M, COQ8B, COQ9, TOMM5, VDAC1, NUDT5, TSFM, MECR, TOMM34, RTN4IP1, OPA1, SLC25A21, SND1, MT-ATP8, ABHD11, NDUFS1, TIMCC, MRPS27, PDE2A, PXMP2, PTGES2, CLPX, SAMM50, NIT2, SOD1, EARS2, DNAJC30, SLC25A16, POLB, SLC25A28, COQ7, VDAC3, NLRX1, ABCD2, CEP89, ETFRF1, FDXR, CA5A, ACO2, TIMM9, ATP5MC1, APEX1, EXD2, METTL4, MFN1, POLG, ISOC2, DHRS1, METTL8, COQ2, ACSL6, PPIF, FAM162A, NDUFC1, FLAD1, EPHX2, FASTK, FDX1, COXFA4L3, COX6B1, SLC25A19, ARMC10, ECHDC1, FABP1, ATP5PO, MRPL55, UQCC3, PTCD3, C1QBP, MT-CYB, MTERF2, NDUFB3, NEU4, ATP5MF-PTCD1, ARMCX6, LYRM1, YRDC, PRIMPOL, COX19, SLC25A22, NNT, PET117, DCXR, NOCT, GPX1, SDHA, POLG2, ACSL1, PRDX3, DIABLO, COX5B, NDUFS3, MTIF2, SERHL2, EHHADH, LYPLA1, OXNAD1, MRPL1, ENDOG, TIMM21, OPA3, ISCU, MARCHF5, ABCB8, ADHFE1, PRELID1, GPT2, QDPR, ECSIT, DNAJA3, MRPS25, ARL2, PPTC7, TOMM70, ABCD3, C15orf61, ACSS1, RAB5IF, DHTKD1, FKBP8, MGST3, TXN2, AGK, CHCHD3, MTARC1, UQCRH, PYCR2, VPS13D, SCO1, SFXN1, SPG7, CRYZ, NUDT8, ETFB, GSTZ1, SLC25A52, RCC1L, NT5M, MOCS1, PRDX5, PDHA2, ALDH1L2, BNIP3, SLC25A53, MRPL50, PNPT1, OGDH, LACTB2, NDUFA13, CYP27B1, YBEY, BID, HINT3, STYXL1, METAP1D, STX17, BCAT2, TST, NME4, NDUFS4, PARS2, PTCD1, NDUFB10, SUCLG2, OXR1, SLC25A40, PLPBP, CPT2, MTRFR, NDUFS8, YARS2, GATB, DAP3, SHMT2, SUCLG1, TMEM205, ATPSCKMT, PGAM5, MICU1, MLYCD, HMGCS2, BOK, BBC3, MRPL13, NUDT2, COX20, PTCD2, CRLS1, COX6A1, ECI1, TMEM186, PPA2, NDUFA2, COMT, NDUFA1, USP30, ABCD1, COX7B, CCDC127, DNAJC4, GATM, CCDC90B, ROMO1, IMMP1L, COASY, COX4I1, CISD3, TMEM14C, COX15, COA4, COQ5, SFXN2, ECHDC3, ACADM, SMDT1, ALDH1B1, NUBPL, CHCHD6, RBFA, PRELID3B, NIPSNAP3B, PRODH2, TIMM13, MRPS6, SETD9, MISO1, KYAT3, TIMM17B, NDUFAF8, RECQL4, COX7B2, HCCS, SLC25A41, ATPAF2, POLDIP2, SLC25A11, ACOT9, CASP9, DUS2, NIPSNAP1, NDUFA11, MSRB2, NRDC, RNASEH1, PMAIP1, PDSS2, MTHFS, ATPAF1, MTERF3, ACCS, PRKACA, MT-CO1, ALDH4A1, HDHD5, OXCT2, MRPL24, HPDL, SLC25A35, MAIP1, FPGS, GFM2, NDUFAF5, UNG, OXCT1, COX11, ACOT7, TIMM10B, OAT, MTERF4, FUNDC1, MRPL21, EFHD1, NDUFB5, OMA1, PRODH, ATP5ME, HSDL1, IARS2, TXNRD1, MRPL10, LYRM2, IDI1, RTL10, GUK1, CCDC51, MRPS2, COX17, FECH, SLC25A24, MSRB3, ATP23, BCL2L11, MFF, FOXRED1, SARDH, GDAP1, LYRM9, CPT1C, IFI27, IDH2, UQCRFS1, SLC25A26, GPD2, SDHD, SLC25A42, TRMU, MRPS17, MT-CO2, OGDHL, PDK2, HSD17B8, TFB2M, SLC25A45, MRPS22, ACAA2, NTHL1, ACOT2, PYURF, SUOX, TAMM41, PPM1K, ACADSB, SPR, MRPL11, ADCK5, AUH, PRDX2, SUGCT, LETM2, FTMT, KGD4, ECI2, FASTKD2, AGMAT, BCL2L2, AKAP1, NUDT13, CS, ACSM1, ABCB6, AIFM2, MRPL18, ATP5PD, ERAL1, ATAD1, COX7A1, ISCA1, CARS2, MT-ATP6, NDUFS7, MCRIP2, PRKN, C6orf136, HEBP1, MRPS12, NDUFS2, ACADVL, PREPL, DLST, MRPS15, STOM, DMAC1, CLYBL, DMPK, TIMM44, MRPL12, POLRMT, GRHPR, GOT2, UQCC2, PARK7, DUT, UQCC1, ACSM3, BPHL, AMT, COX4I2, COX7C, MTHFD1L, CYP11B2, MRPS9, AK3, ALKBH1, HARS2, REXO2, OGG1, NDUFAF6, METTL15, NFU1, MPC1, NBR1, MCAT, NDUFAF2, GTPBP10, HSDL2, DBI, MPC2, SUCLA2, GLUD2, ALDH6A1, PMPCA, EXOG, MRPL58, STOML2, MICU3, ACSM5, MRPS7, MRPS5, PYCR1, MT-ND6, CKMT1B, SLC25A51, COQ4, PLD6, PHB1, SMIM20, PUS1, PRORP, COQ6, PTPMT1, PIF1, BOLA1, PDPR, CLPB, TIMMDC1, LIG3, LDHB, DECR1, MRM2, ACSM2A, MRPL44, SUPV3L1, BCL2L10, DNAJC11, CYP24A1, PEX11B, COX7A2L, FDX2, NDUFA7, BCS1L, CROT, COX5A, LYRM4, GPAM, SLC25A46, MT-ND4L, NDUFA10, TRIAP1, HSD17B10, ATP5PB, ANTKMT, MSRA, HADHA, DMAC2, MRPL20, GSR, NDUFAF3, SNAP29, TMEM126A, FH, MRPL46, UQCR11, ACADL, MTHFD2L, GFM1, MTFR1, NDUFB4, GLOD4, GLYCTK, AK4, TOMM7, SPTLC2, NDUFA6, HOGA1, TEFM, MRPL42, CHCHD2, CASP8, SLIRP, HIBCH, CA5B, MIGA2, SLC25A23, VARS2, ACLY, TMEM70, NIPSNAP2, KARS1, HMGCL, NDUFA9, AFG3L2, ABAT, COQ10B, MPST, MRPL3, MRPL45, TMLHE, SDHC, ETFBKMT, FXN, NDUFB8, SDHAF1, CPS1, MIMS2, TMEM143, MRPL28, CKMT1A, IDH3B, AADAT, OXA1L, TCAIM, THNSL1, CBR4, TACO1, HADHB, FASTKD3, PMPCB, PIGBOS1, LIAS, SEPTIN4, UQCR10, NDUFV3, UQCC4, BIK, RHOT2, COA7, BCKDK, COX6A2, MUL1, NDUFA5, MDH2, MRPL48, CHCHD4, METTL17, CHDH, GTPBP6, SPATA20, HINT1, SLC25A33, CHCHD10, SLC25A14, D2HGDH, DMGDH, AGXT2, RHOT1, NDUFB2, GLS2, NDUFB11, PANK2, ACAA1, DLD, SLC25A25, NGRN, AFG1L, MTRES1, COQ8A, MRPS30, SLC25A10, MRPS31, MRPL51, MALSU1, TIMM29, DELE1, PRSS35, THEM5, HSPE1, BAK1, LONP1, NDUFV2, GADD45GIP1, ALDH18A1, MARS2, MTG1, TOMM22, SLC25A4, BCKDHA, GLS, BCL2A1, ADCK1, NFS1, ALDH3A2, MCCC1, MRPL41, MTO1, IVD, ACACA, COX6C, SDHAF4, HTD2, AKR7A2, CYC1, PNKD, PRDX6, DNLZ, GATD3, ALDH9A1, TOMM6, MPV17L, NDUFS6, THG1L, PLGRKT, UQCRQ, GTPBP3, ARG2, MRPL39, CMPK2, MYG1, TRAP1, HEMK1, MTERF1, TOP1MT, COA1, NSUN3, DHRS4, ARF5, OSBPL1A, QTRT1, PABPC5, LYPLAL1, ACOD1, DNA2, SLC25A6, MRPL34, MRPS33, TWNK, ECHDC2, GLDC, SPRYD4, TMEM126B, DTYMK, NSUN4, ACSF3, PRELID3A, CDK5RAP1, CYP11B1, PLSCR3, TUFM, NIPSNAP3A, TOMM40, FASTKD5, MTHFD2, UQCRC1, MTG2, AASS, PPOX, TRMT2B, SLC25A12, MTRF1, GSTK1, AKR1B10, MT-ND2, MRS2, MFN2, BCKDHB, DGUOK, GRPEL1, ADCY10, IBA57, HADH, OCIAD1, NDUFS5, NT5DC3, IDH3G, PDK1, OXLD1, RFK, DDX28, PCCB, DNAJC28, MTARC2, SLC25A36, MTPAP, DHX30, MUTYH, FTH1, MTCH1, MRPS35, PRDX4, TFAM, BNIP3L, ATP5F1D, BAD, FASTKD4, MRPL35, COMTD1, NIT1, ACOT13, DGLUCY

Column: Table_1.xlsx-Sheet1-EnsemblGeneID_mapping_version_20200130
Genes (1063): SDHB, MRPS15, RHOT2, FH, COX6C, RTL10, SPTLC2, SIRT5, HTATIP2, CDK5RAP1, HIGD2A, GLDC, MRPL52, PYCR1, C1QBP, MPV17L2, HDHD3, NSUN2, TEFM, OPA1, SLC25A22, ECI2, PDK2, REXO2, RTN4IP1, MFF, UQCC2, IDE, SPHKAP, MRPL18, CA5B, HDHD5, FDXR, COA8, POLDIP2, SLC25A10, HADH, STOML2, SPR, MRRF, MTERF3, NDUFB5, AIFM1, MTHFD2, SLC25A6, NFU1, ALKBH7, PET100, ATP5MC1, FIS1, GUK1, METTL4, SLIRP, MRPL55, LYRM1, ACSL6, MRPS21, CHCHD3, MCCC1, HCCS, OSGEPL1, CMC1, C5orf63, COQ5, ACSM3, TXNRD1, ACOT11, GLS2, TIMM10B, TIMM50, MRPL40, CBR3, SLC25A30, NIPSNAP3A, COX7A1, COQ7, TUFM, CLPX, NDUFA12, NUDT19, IMMP2L, MTIF2, APEX1, COX7C, MTHFD1L, ACSS3, NRDC, PPM1K, LIPT2, SLC25A27, ARMCX6, OXSM, C2orf69, VWA8, ABHD10, BBC3, OTC, NDUFS5, MGST1, ATPAF2, RARS2, ARMCX3, NDUFA7, TMEM70, PRORP, DBT, MTPAP, MIPEP, MRPL24, ISCA1, CAT, ACSM5, UCP3, MRPS24, ATPAF1, STAR, MTRES1, MRPL9, LYRM4, NT5DC3, CMPK2, SELENOO, ACAD11, CPOX, ACAD8, ALDH4A1, VDAC2, MALSU1, ACACB, TIMM9, TSFM, COX11, SLC25A1, MPST, CHCHD6, ACOT13, IVD, RCC1L, ETFDH, NDUFAF8, TFB1M, ATP5MG, COX18, PHYH, IDH3B, SLC25A52, SCO1, NDUFB6, ECSIT, ALDH1L1, TRMT61B, MRS2, BCO2, TMEM65, UQCC1, CPS1, MFN1, TOMM22, BAK1, IARS2, BCL2L2, NAXD, GFM2, MIMS2, NDUFB1, NDUFAF4, GSR, PRELID3A, MRPL48, ETFRF1, ADCY10, ECHDC2, DARS2, OMA1, MTARC1, TXN2, GTPBP3, PRXL2A, NDUFAF6, UQCRQ, MICOS10, PDP1, MRPL39, SETD9, MRPL10, TST, MRPL21, SLC25A34, USP30, COX10, TOMM40, PANK2, SEPTIN4, SERHL2, CPT1C, CSKMT, TACO1, UQCC4, ATP5ME, XPNPEP3, DELE1, NDUFAF5, LYPLAL1, CYP27A1, SLC25A29, SLC8B1, HAGH, GRHPR, NDUFB4, NIT2, MRPS6, ACOD1, DNAJC4, FKBP10, NAGS, KYAT3, SUPV3L1, LYPLA1, TRNT1, MRPL44, FDX1, ME2, PAICS, MRPL35, SPRYD4, TXNRD2, NT5M, MRPS16, OXR1, PARK7, ATP5MF-PTCD1, COX20, SIRT4, MRPS5, COX5A, HARS2, ATP5PF, PMPCA, CCDC51, COQ4, GDAP1, NDUFAB1, PPIF, BCL2L13, SLC25A51, MRPL22, COX7A2L, UQCRFS1, SFXN2, GLYCTK, LONP1, UQCR10, ABCD3, MRPL2, AKR1B10, CYP27B1, SDSL, LDHAL6B, COX17, RPIA, MMAA, MARCHF5, PHB2, SFXN5, SDHC, RDH14, COX16, CHDH, CRAT, AMACR, TSTD1, MTHFD2L, ARL2, CASP9, FXN, COX15, SLC25A37, CHCHD4, LYRM2, BIK, ATP5PD, SLC25A53, NUDT13, YARS2, PARS2, QRSL1, PDHX, MRPL27, METTL8, D2HGDH, UQCRB, ATP5F1B, ECI1, TSPO, ATP5MJ, HSDL2, NDUFB9, MTHFS, DMPK, MFN2, SLC25A16, TRMT1, SNAP29, PCCA, AMT, MRPS10, MCEE, UCP1, GTPBP10, MRPS23, C15orf61, ERAL1, TRMU, SUOX, LETMD1, ACSF3, AASS, TMLHE, MAOA, DNAJC11, COA3, NSUN3, ARMCX2, SDHAF2, ACAD10, CEP89, MRPS11, DLD, NDUFV1, SLC25A19, FARS2, GPX1, QDPR, AGMAT, ACADM, BCKDK, GFER, OGDH, CHCHD1, TIMM23, MPC1, ATPSCKMT, IDI1, BID, PRELID1, NUDT6, ALDH6A1, CCDC90B, SLC25A40, ABCB7, MTFR1, COMTD1, ATP5MK, MRPS9, PXMP4, BCKDHB, SPATA20, EFHD1, ABCB8, PYCR2, PDSS1, CHPT1, GRPEL1, OXA1L, TMEM205, ATP5F1A, THEM4, AUH, ACADS, MTFR1L, MMAB, RECQL4, MRPL32, PIGBOS1, FUNDC2, ACADL, OXCT1, HINT3, MRPS27, POLG2, MYG1, RSAD1, SLC25A13, GLS, MCUB, AK3, CHCHD5, CYC1, ALDH1L2, SFXN3, ME3, PDHB, NDUFS7, MRPS18A, MUL1, CPT1A, IDH2, OXNAD1, FAM185A, AGXT2, GPX4, MRPS2, PHB1, COX4I2, IBA57, BCL2A1, RAB5IF, TFB2M, COX14, COX6B1, MIGA1, SLC25A46, GCDH, LIPT1, STYXL1, NAXE, OPA3, MRPL36, PUS1, DHRS2, BAX, FUNDC1, NSUN4, LETM1, COASY, MMADHC, COQ9, AGPAT4, DUT, NME4, MRPL49, GFM1, NDUFAF1, HIGD1A, TRIAP1, L2HGDH, MTG2, ATP5PB, SLC25A28, BCKDHA, POLB, NDUFS2, OXLD1, COQ2, TOMM70, MRPS26, PTGR3, NDUFV3, LACTB, CHCHD2, PTCD2, SLC25A18, MRPL33, MTARC2, RFK, NDUFA2, DHTKD1, COX7A2, SPHK2, PRELID2, BOLA3, DNAJC30, TIMM17A, NDUFAF2, FAM162A, AFG3L2, ACCS, SLC25A5, COA7, CKMT1A, ATP5F1E, ACAA1, PDK4, ACAA2, ATP5F1C, TRMT10C, MTRF1L, HIBCH, PMAIP1, LDHD, RMDN1, MRPL30, LAP3, PDSS2, TIMM44, GTPBP6, MRPS30, IMMT, COQ8A, CLYBL, AK4, EHHADH, NME6, RBFA, DMGDH, GRSF1, ATAD3A, AKR7A2, CBR4, SLC25A12, MRPL58, HSDL1, MIMS1, METTL17, SOD1, TRIT1, GPAM, MGME1, NDUFB8, ALDH18A1, NADK2, MRPL1, COX6B2, CPT1B, SLC25A42, EPHX2, CRY1, COX7B2, NIF3L1, HSPA9, DECR1, AFG1L, FASTKD4, ACOT7, HINT2, MIGA2, MCAT, GATB, TIMM10, SLC25A20, LYRM7, MRPL46, COA6, SYNJ2BP, PRKN, CKMT1B, NDUFB11, TMEM143, LDHB, UNG, UQCRC2, WARS2, TAFAZZIN, DNAJC19, SPIRE1, PDE2A, COX5B, METAP1D, SPATA19, DMAC2L, MIEF1, SLC25A44, MRPL19, UQCRH, GCAT, FTMT, ALAS1, PCCB, SERAC1, ABCD2, SQOR, LIAS, FKBP8, ALDH9A1, TIMM21, GLRX5, MPC1L, SAMM50, BLOC1S1, MRPL20, PRDX6, ACSM4, MISO1, CROT, PREPL, PEX11B, SPG7, TOMM34, MRPS22, RPUSD4, SDHD, METTL5, PC, NDUFA9, MRPS14, PRIMPOL, PTRH2, GATC, RMDN3, PMPCB, ALDH7A1, MAVS, MRPL28, CA5A, FPGS, NDUFA10, NDUFS4, GLOD4, COA4, PINK1, MRPL42, FASTKD5, PDK1, MRPL3, FASTKD3, RPUSD3, NBR1, AIFM2, THG1L, SDHA, SLC25A21, BOLA1, ETFB, VDAC1, ENDOG, BPHL, SLC25A15, TIMM13, ACSL1, FMC1, TIMM29, ACP6, AHCYL1, RHOT1, NDUFAF3, FASN, AARS2, TARS2, APOOL, ATAD3B, SIRT3, TOMM40L, ATP5PO, MRPL17, SLC25A48, TOMM5, PDHA2, MTO1, ECHS1, MRPL53, ABHD11, BCL2L1, SLC25A39, NTHL1, NME3, FDX2, MARS2, PRELID3B, MRPS25, PLPBP, YBEY, NFS1, COA5, SFXN1, CARS2, ACAD9, ARG2, NDUFS8, SCP2, SLC25A25, MICU1, LYRM9, NDUFA5, CASP3, MRPL34, SLC25A32, DNA2, TIMM8A, GATD3, METTL15, STX17, MTRF1, GATM, ISCA2, MRPS7, SDR39U1, MRPL41, AADAT, CYCS, ABCD1, TRMT2B, HSD17B10, MRPL16, CRLS1, PLGRKT, C8orf82, MTERF4, ATP5MC2, AKAP1, SDHAF3, CYP11B1, HINT1, ALDH2, MTX3, BCAT2, DAP3, PUSL1, ANTKMT, MDH2, SLC25A33, MTFP1, DGLUCY, VDAC3, CYB5B, FAHD1, MRPL51, CS, NUDT8, MGARP, THEM5, QTRT1, PDPR, AURKAIP1, MRM2, COA1, COXFA4L3, SLC25A38, DLST, MICOS13, ISOC2, LETM2, POLRMT, OGG1, GHITM, PNKD, CRYZ, OSBPL1A, NIPSNAP1, ISCU, MRPS34, PRDX5, FASTKD2, AGXT, UQCR11, FOXRED1, ACLY, MRPL47, MRPL11, HMGCL, NUDT9, TK2, FTH1, MTERF2, GSTZ1, PYURF, ATP5F1D, UQCC3, MTX1, ARMCX1, GRPEL2, HSPE1, COQ10B, HIBADH, DHODH, NUBPL, TRAP1, NDUFV2, SMIM20, TDRKH, ALKBH1, PRDX4, GOLPH3, HSPD1, DNAJC15, SUCLG1, PRDX3, MRPL15, GLRX2, BAD, TSTD3P, ACO2, DMAC1, PPA2, BNIP3, RMND1, MSRB2, MTX2, KMO, COQ3, NLN, GUF1, TIMCC, NNT, PPTC7, FABP1, PPOX, DBI, NDUFC2, LACTB2, MTERF1, ETHE1, HTD2, PTGES2, RIDA, FHIT, SLC25A36, NMNAT3, MCU, NIPSNAP3B, DGUOK, PET117, GPD2, DLAT, MRPL38, HMGCS2, CYP24A1, HADHA, SLC25A31, SLC25A47, SLC25A45, FASTKD1, BCS1L, PDHA1, MRPS28, MRPS33, PGAM5, PITRM1, DHX30, ANGEL2, HEMK1, OCIAD2, MRPL12, RNASEH1, PRSS35, TWNK, IMMP1L, MTFMT, MTRFR, ELAC2, ABCB10, TMEM11, NIPSNAP2, HPDL, DHRS7B, MLYCD, PDE12, IDH3G, GPT2, CPT2, LRPPRC, HTRA2, NDUFA13, ADHFE1, KARS1, NOCT, DNLZ, ROMO1, TFAM, CKMT2, SCO2, VPS13D, SLC25A11, GOT2, NUDT2, MPC2, MICU2, SLC25A4, MRPL57, GADD45GIP1, DCXR, MRPS31, THNSL1, ACADSB, ADCK2, CYB5R3, MTFR2, HSD17B4, MRPL43, MSRB3, MACROD1, SUCLA2, FAHD2A, HSCB, TMEM177, DUS2, PDP2, FBXL4, CCDC127, NOA1, ACSS1, TOMM20, LIG3, IDH3A, GPAT2, PRDX2, BCL2, GSTK1, UQCRC1, DDX28, ACOT9, SUCLG2, COX19, SDHAF1, ACADVL, PISD, MTIF3, POLG, LARS2, ARF5, ABCA9, PABPC5, ALDH5A1, ETFBKMT, COXFA4, PNPLA8, SLC25A3, OAT, MTG1, TOMM7, CHCHD7, NDUFA11, TRMT5, DCAKD, STOM, ALAS2, NDUFB2, MUTYH, EXOG, PNPO, YME1L1, NDUFS6, ECHDC3, ALDH1B1, AKAP10, HEBP1, CMC4, SND1, PDK3, PDF, MTCH1, NDUFC1, NDUFB3, SLC25A14, CLPP, MOCS1, TTC19, COQ8B, PXMP2, SLC25A35, FDPS, MAIP1, PIF1, OXCT2, PCBD2, TOMM20L, ACAT1, COX7B, SLC25A41, ASPNAT, MIX23, EXD2, ACSM2B, TIMM8B, POLQ, ATP5MC3, MRPL13, COQ10A, TOMM6, MRPS35, SFXN4, MRPL4, EARS2, MRPL50, MECR, MRPS17, MAOB, YRDC, GCSH, NIT1, PICK1, MGST3, UCP2, ACOT2, MMUT, TMEM186, TCAIM, MPV17, CYP11B2, SARDH, DTYMK, MRPL54, AIFM3, COX6A1, COQ6, PTCD3, TMEM126B, NDUFA1, CLPB, OCIAD1, HADHB, TOP1MT, ADCK1, COMT, AK2, STARD7, NLRX1, NGRN, ECHDC1, FLAD1, SLC25A43, DNM1L, SDHAF4, ACSF2, HAO2, MCL1, GLYAT, CASP8, ACSM2A, COX4I1, PNPT1, BCL2L11, BOK, TMEM126A, MRPS18C, ALDH3A2, PRODH2, FECH, OGDHL, COX8A, SMIM8, ETFA, MRPL37, FASTK, DMAC2, NDUFB10, MRPL14, PRODH, SLC30A9, PTRH1, ABAT, SUGCT, TIMMDC1, PLD6, BNIP3L, ABCB6, BCL2L10, GARS1, RAB24, SHMT2, COX6A2, NDUFA8, APOO, NUDT5, MRM3, TIMM17B, NDUFB7, NDUFAF7, MICU3, NT5DC2, CMC2, MCUR1, SLC25A23, HOGA1, CISD1, ATP5MF, PGS1, ACSM1, GLUD1, DIABLO, PTCD1, NARS2, TRUB2, MCRIP2
